Paper: PMC8569825
Source: Rummagene, which extracts columns of genes from supplementary tables. Genes are given as human symbols even where the study used another organism, and not in the table's order.

Column: DataSheet_6.xlsx-PPI_cytoHubba-node_name
Caption: expressed in the high-risk group ( Supplementary Figure S4A , Figure 6A , and **Supplementary Material 6**)  Analysis Results of IPI-IPM (DEG, GSEA, ORA and PPI)  Click here for additional data file
Genes (76): ACTN1, ADAM12, ADAMTS10, ADAMTSL2, ADGRA2, ADGRL1, ADORA1, ADRA2A, ANTXR1, ARHGAP22, BGN, C3, CACNA1C, CADM3, CD1E, CDH3, CHST1, CLIP2, CLU, COL13A1, COL16A1, COL22A1, COL26A1, COL6A2, DBH, DPYSL3, ELN, EPHA1, EPHA3, FAM171A1, FLRT2, FOXP3, FOXS1, FSCN1, IL12A, ISLR, ITPKB, KIRREL3, LAMB2, LOXL1, LRRC15, LRRC4B, LTB, LTBP2, MFAP4, MFGE8, MMP23B, MMP9, MXRA8, NLGN2, NPHS1, PARD3B, PCOLCE, PDLIM4, PLAU, PLXDC1, PRELP, PRND, PTPRS, PTX3, REM1, ROBO1, RTN4R, S1PR2, SDK1, SEMA5A, SLC1A2, ST6GALNAC5, ST8SIA1, SV2A, SYNDIG1, TDRP, TGFB1I1, THY1, TNFRSF4, UNC13A

Column: DataSheet_5.xlsx-UnivariateCox_results-id
Caption: significantly correlated with OS in the univariate Cox regression analysis ( Table 2 and **Supplementary Material 5**)  Construction of IPI-IPM  Click here for additional data file
Genes (338): A4GALT, AANAT, ABCA9, ACCS, ACKR2, ACKR3, ADAM12, ADAM33, ADCYAP1R1, ADGRL3, ADRA2A, AGTR1, AKR1C3, ALS2CL, ANGPTL2, ANO1, ANTXR1, ANXA1, APCDD1, APCDD1L, ARHGAP28, ARHGEF28, ARHGEF37, ARSI, ARSL, ASB13, ASPN, BDKRB2, BEND6, BPNT1, C14orf132, C19orf18, C1QTNF2, C3, C3orf80, C5orf46, C6orf141, CALML6, CARNS1, CCL11, CCL14, CCN2, CD248, CD9, CDC50B, CDH11, CHRDL2, CHSY3, CILP, CLCN2, CLIC6, CLIP2, CMBL, CMKLR2, CNTN3, CNTNAP1, COL10A1, COL12A1, COL1A1, COL1A2, COL23A1, COL5A1, COL6A6, COL8A1, COMP, COXFA4L2, CPXM2, CRABP1, CRABP2, CREB3L1, CSF3, CTHRC1, CTSK, CUEDC1, CXCL8, CXCR2, CYP27C1, CYP2C8, DCN, DIO2, DOC2A, DOK5, DPT, DRC11, ECM1, ECM2, EDIL3, EFNA5, EFNB3, EGFL6, EML1, EMP1, EMP2, ENAH, ENO3, EPHA3, EPYC, ESM1, EVA1A, EXOC3L4, F2RL1, F2RL3, FAM171B, FAM180A, FAP, FBLN1, FCMR, FCRL5, FGD2, FGF1, FGF14, FMO1, FN1, FNDC1, FNDC5, FOXF2, FREM1, FRMD6, FSCN1, FTCD, FZD10, GALNT5, GAS1, GEN1, GH1, GLI3, GLRB, GLT8D2, GLUD2, GNG3, GOLGA8B, GPC4, GPC6, GPIHBP1, GPRASP1, GREM1, GRIN2C, GSTM3, GULP1, GXYLT2, HAND2, HAS1, HBEGF, HMCN1, HTRA1, HUNK, IBSP, IGFBP2, IL11, IL12A, IL22RA2, INHBA, ISLR, ISM1, ITGA11, ITGA7, ITGBL1, KANK4, KCND2, KCNK15, KCNN2, KLHL31, LARP6, LCN10, LGI4, LMAN1L, LMCD1, LOXL1, LOXL2, LRFN5, LRRC15, LRRC4C, LRRN2, LTBP2, LTK, LUM, LYPD6, LYVE1, MAML3, MAPK15, MATN3, MEDAG, MFAP2, MMP1, MMP11, MMP13, MMP16, MMP2, MMP8, MOXD1, MPPED2, MSX1, MSX2, MXRA5, MYH3, NALF1, NBPF10, NCAM2, NECTIN4, NIBAN2, NIBAN3, NID2, NOX4, NRG1, NT5E, NTM, OGN, OLR1, OMD, P4HA2, P4HA3, PABPC3, PAMR1, PARP15, PCDHGA12, PDE1A, PDE2A, PDGFC, PDLIM3, PDLIM4, PDPN, PILRB, PLEK2, PLEKHA5, PLOD2, PLXNB3, PMEPA1, PODNL1, POPDC3, POSTN, POU5F1, PPIC, PPP1R14A, PPP1R3C, PRDM6, PRELP, PROZ, PRPH2, PRRT2, PRRX2, PTGS2, PTH1R, PTK7, PTPN13, PTPRN, PTPRS, PTX3, RANBP3L, RAPH1, RARRES2, RASL11A, RCAN2, RECK, RETREG1, RGS4, RHOD, RNF180, ROBO1, ROR2, RRAS2, S100A16, S100A3, S1PR2, SALL4, SCARA3, SCN5A, SDC1, SDC2, SDK1, SEC14L2, SEMA3C, SERTAD4, SFRP2, SFRP4, SH3RF3, SHISA2, SHISAL1, SHROOM2, SHROOM3, SIX2, SLAMF9, SLC16A2, SLC23A1, SLC24A3, SLC44A3, SLC9A5, SNCA, SNCAIP, SNX7, SORBS1, SPATC1, SPOCK1, SPON1, SPP1, ST6GAL2, STAG3, STC1, SULF1, SUSD5, SYNDIG1, SYTL4, TAS2R4, TBC1D8B, TBX3, TEX11, TFAP2C, THBS2, TIMP1, TIMP3, TLCD3B, TM6SF2, TMEM119, TMEM158, TMEM45A, TMEM52B, TMEM92, TMEM98, TNN, TPD52L1, TPSAB1, TPSB2, TPSD1, TREM1, TRPC6, TSPAN11, TSPOAP1, TTN, TUSC1, TWIST1, TWIST2, UBE2QL1, WNT2, XG, ZBTB8A, ZNF418, ZNF521, ZNF577, ZNF80

Column: DataSheet_5.xlsx-MultivariateCox_AIC_results-id
Caption: significantly correlated with OS in the univariate Cox regression analysis ( Table 2 and **Supplementary Material 5**)  Construction of IPI-IPM  Click here for additional data file
Genes (8): CMBL, EPHA3, ESM1, HUNK, IL12A, PTX3, SYNDIG1, TLCD3B

Column: DataSheet_8.xlsx-LME-Unnamed_2
Caption: LME categories were more enriched in the low-risk group ( Figures 10E, F and **Supplementary Material 8**)  TME pattern analysis and DLBC subtypes data  Click here for additional data file
Genes (21): CCL4, CCR8, CD3D, CD40LG, CD79B, CDH5, COL1A1, CTLA4, CXCL11, CXCL13, HLA-DQB1, IL10, JAM3, KITLG, MCM6, PDGFRA, PDPN, SH2D1B, TAP1, TIMP1, TNF

Column: DataSheet_8.xlsx-LME-Unnamed_3
Caption: LME categories were more enriched in the low-risk group ( Figures 10E, F and **Supplementary Material 8**)  TME pattern analysis and DLBC subtypes data  Click here for additional data file
Genes (22): ACTA2, AURKB, COL3A1, CTLA4, CXCL10, CXCL8, CXCR5, GZMH, HAVCR2, HLA-C, HLA-DPB1, IL6, MMP2, MS4A1, MSR1, NOS2, PGF, PPP1R13B, SH2D1A, TIMP2, TNFRSF1A, TRAT1

Column: DataSheet_8.xlsx-LME-Unnamed_4
Caption: LME categories were more enriched in the low-risk group ( Figures 10E, F and **Supplementary Material 8**)  TME pattern analysis and DLBC subtypes data  Click here for additional data file
Genes (22): ARG1, B2M, CCR6, CD274, CD84, CXCL12, CXCL9, CXCR1, ESCO2, GZMB, HLA-DPA1, ICAM1, IKZF2, IL1B, LGALS1, LGALS7, LTBR, MMP2, PDGFC, STAP1, TBX21, TNFSF13B

Column: DataSheet_8.xlsx-LME-Unnamed_5
Caption: LME categories were more enriched in the low-risk group ( Figures 10E, F and **Supplementary Material 8**)  TME pattern analysis and DLBC subtypes data  Click here for additional data file
Genes (21): CCL20, CCNB1, CD160, CMKLR1, CSF1R, CXCR2, CXCR3, CXCR5, FDCSP, FN1, HLA-B, HLA-DRA, IKZF4, MIF, MMP7, MMP9, NT5E, PDCD1, PDPN, TEK, TNFRSF17

Column: DataSheet_8.xlsx-LME-Unnamed_6
Caption: LME categories were more enriched in the low-risk group ( Figures 10E, F and **Supplementary Material 8**)  TME pattern analysis and DLBC subtypes data  Click here for additional data file
Genes (20): AURKA, BTLA, CA9, CD163, CD24, CLU, CX3CL1, CXADR, CXCL5, CXCL8, FOXP3, HLA-A, HLA-DQA1, IL4, ITK, KLRK1, LRP1, VEGFC, VIM, VTN

Column: DataSheet_8.xlsx-LME-Unnamed_7
Caption: LME categories were more enriched in the low-risk group ( Figures 10E, F and **Supplementary Material 8**)  TME pattern analysis and DLBC subtypes data  Click here for additional data file
Genes (19): CCL5, CD22, CD248, CD28, COL1A2, CXCL8, FLT4, HLA-DMA, IL10, IL22, IL6, KIT, MKI67, MRC1, NCR3, PDPN, PRNP, TAP2, TIGIT

Column: DataSheet_8.xlsx-LME-Unnamed_8
Caption: LME categories were more enriched in the low-risk group ( Figures 10E, F and **Supplementary Material 8**)  TME pattern analysis and DLBC subtypes data  Click here for additional data file
Genes (18): BST1, CCL11, CCL21, CCND1, CD244, CD3E, COL4A1, CSF1, CX3CR1, HLA-DRB1, IL10, MAF, PDCD1LG2, S100A4, THY1, TNFRSF13B, TNFRSF18, VWF

Column: DataSheet_8.xlsx-LME-Unnamed_9
Caption: LME categories were more enriched in the low-risk group ( Figures 10E, F and **Supplementary Material 8**)  TME pattern analysis and DLBC subtypes data  Click here for additional data file
Genes (11): BCL6, BLK, CCNE1, CCR3, CXCR2, DES, FAP, FOXC2, HLA-DMB, IFNG, LAG3

Column: DataSheet_8.xlsx-LME-Unnamed_10
Caption: LME categories were more enriched in the low-risk group ( Figures 10E, F and **Supplementary Material 8**)  TME pattern analysis and DLBC subtypes data  Click here for additional data file
Genes (10): ANGPT1, CD19, CXCL1, EDNRB, FGF2, GNLY, IL21, MCM2, NCOR2, VCAM1

Column: DataSheet_8.xlsx-LME-Unnamed_11
Caption: LME categories were more enriched in the low-risk group ( Figures 10E, F and **Supplementary Material 8**)  TME pattern analysis and DLBC subtypes data  Click here for additional data file
Genes (10): CD3G, CXCL2, CXCL5, ICOS, LYVE1, MMP9, MYBL2, NCR1, PAX5, PTGS2

Column: DataSheet_8.xlsx-LME-Unnamed_12
Caption: LME categories were more enriched in the low-risk group ( Figures 10E, F and **Supplementary Material 8**)  TME pattern analysis and DLBC subtypes data  Click here for additional data file
Genes (7): CCN2, CD226, CD79A, E2F1, FLT1, LTBR, PROX1

Column: DataSheet_8.xlsx-LME-Unnamed_13
Caption: LME categories were more enriched in the low-risk group ( Figures 10E, F and **Supplementary Material 8**)  TME pattern analysis and DLBC subtypes data  Click here for additional data file
Genes (6): ACTA2, CETN3, NKG7, SOX18, TNFRSF13C, VEGFA

Column: DataSheet_8.xlsx-LME-Unnamed_14
Caption: LME categories were more enriched in the low-risk group ( Figures 10E, F and **Supplementary Material 8**)  TME pattern analysis and DLBC subtypes data  Click here for additional data file
Genes (6): CDK2, EOMES, FCRL5, FN1, JAM2, KDR
